Source: Rummagene, which extracts columns of genes from supplementary tables. Genes are given as human symbols even where the study used another organism, and not in the table's order.

Genes (5): MMP13, MMP14, MMP16, MMP2, MMP8
Column: v1.xml-Table_2-Enzyme

Paper: PMC5605394
